Paper: PMC9903700 (part 4 of 4)
Source: Rummagene, which extracts columns of genes from supplementary tables. Genes are given as human symbols even where the study used another organism, and not in the table's order.

Column: mmc4.xlsx-Lens-gene
Genes (414): ACAT2 ACTB ACTG1 ADAMTS18 ADH5 ADI1 AKAP9 ALDH1A1 ANXA1 AP1S2 APEX1 APLP2 APP AQP5 ARL6IP1 ARPC5 ARVCF ASAH1 ATP5F1A ATP5F1D ATP5MC3 ATP5PO BBLN BEX1 BFSP1 BHMT BIRC5 BIRC7 BLVRB BST2 BTBD3 BTF3 BUB3 BZW1 C11orf58 C1orf105 C1orf122 CA2 CADM1 CALM1 CALM3 CAPRIN1 CAPZA1 CBX1 CBX3 CBX5 CCK CCNB1 CCNB2 CCNI CCT2 CCT4 CCT8 CD164 CDC20 CDK1 CDKN1A CDKN1C CENPF CENPH CENPV CETN2 CFDP1 CFL1 CHPF CKB CKS1B CLU COX14 COXFA4L2 CP CRABP1 CRABP2 CRMP1 CRYAA CRYAB CRYBA1 CRYBA2 CRYBA4 CRYBB1 CRYBB2 CRYBB3 CRYGA CRYGB CRYGC CRYGD CRYGS CSRP2 CST3 CXADR CXCR4 CYB5B CYP26A1 DBI DBN1 DCX DDAH2 DDX1 DDX5 DEK DKK3 DNAJA1 DNAJB6 DNAJB9 DNAJC8 DUT DYNC1I2 EID1 EIF1AX EIF3E EIF3M EIF4A1 EIF4G2 ELAVL1 ELAVL2 ELAVL3 ELAVL4 ERH EWSR1 FABP5 FABP7 FDFT1 FDPS FGFR3 FIBCD1 FKBP3 FNBP1L FSCN1 FTL FUBP1 FUS FXYD6 FZD3 GAP43 GAPDH GCSH GDF15 GDI2 GJA8 GLUL GNG3 GPM6A GPR137B GPR160 GRN GSN GSS GSTP1 H1-2 H2AZ1 H2AZ2 H2BC12 H3-3A H3-3B H4C3 HDAC2 HERPUD1 HES6 HINT1 HMGA1 HMGB1 HMGB2 HMGB3 HMGCS1 HMGN1 HMGN2 HNRNPA0 HNRNPA1 HNRNPA2B1 HNRNPA3 HNRNPC HNRNPDL HNRNPH1 HNRNPH3 HNRNPK HNRNPM HNRNPU HP1BP3 HSF4 HSP90AA1 HSP90AB1 HSP90B1 HSPB1 HSPD1 HSPE1 IDH1 IGF2 IGFBP5 IGFBP7 ILF2 INA ITGB1 ITM2B JAG1 JPT1 KHDRBS1 KLC1 KPNA2 LAPTM4B LDHB LGALS1 LGALS3 LGALS3BP LIM2 LMCD1 LRPAP1 LSM2 LSM5 LSM6 LSM7 LUC7L3 MACROH2A2 MAD2L1 MAF MAGED2 MAGOH MAP1B MARCKS MARCKSL1 MATR3 MEAF6 MEST METTL9 MIF MIP MLLT11 MORF4L1 MSMO1 MT1X MTCH2 MYH7B MYL12A MYL12B MZT2B NAE1 NAP1L1 NASP NDN NDUFA5 NELL2 NEUROD1 NFIB NME1 NONO NPM1 NREP NSG1 NUCKS1 NUCLEOLIN NUSAP1 OCIAD2 ODC1 P3H2 PAFAH1B3 PARP1 PCLAF PCSK2 PDIA3 PEBP1 PERP PFN2 PGRMC1 PHGDH PITX3 PKM PLAAT3 PLD3 PNISR PNN PODXL2 POLR2L PPP1CC PRDX2 PRMT1 PROX1 PRSS23 PSIP1 PSMA4 PTGDS PTGES3 PTMA PTMS PTP4A1 PTTG1 PVALB RAB3A RAC1 RANBP1 RAP1B RBM3 RBM39 RBMX RCN1 RCN2 RHOBTB3 RORB RPL10A RPL7 RPS3 RPS4X RPS9 RTN1 RTN3 RTN4 S100A4 S100A6 SAT1 SCD SCD5 SERBP1 SERPINB6 SET SFPQ SFRP2 SH3BGRL SH3BGRL3 SINHCAF SKA2 SLC16A3 SLC16A9 SLC25A6 SLC2A1 SMARCA4 SMARCB1 SMARCC1 SMARCE1 SMC3 SMIM1 SMS SNCG SNRNP40 SNRPB SNRPD1 SNRPE SNRPF SNRPG SOX11 SOX4 SPARCL1 SPCS2 SPINT2 SPTBN1 SPX SQLE SQSTM1 SRP9 SRSF2 SRSF3 SRSF5 SRSF6 SRSF7 SSR2 SSR4 STMN1 STMN2 STMN4 SUCO SUMO1 SUMO2 SYNCRIP SYT1 SYT4 TAGLN3 TIMP1 TIMP3 TMED3 TMEM50A TMEM97 TMPRSS5 TMSB10 TMSB15A TMSB4X TP53I3 TPGS2 TPM1 TPRKB TRA2B TRIR TRMT112 TRPM3 TSPAN13 TSPAN4 TTC3 TTLL4 TTR TTYH1 TUBA1A TUBA1B TUBB TUBB2A TUBB2B TXN TXNDC17 U2AF1 UBA2 UBB UBE2C UBE2E3 UBE2I UBXN1 UROS VDAC3 VIT VMO1 WSB1 XRCC5 XRN2 YWHAB YWHAE YWHAQ YWHAZ ZFP36L1 ZNF428 ZNF706

Column: mmc5.xlsx-Table_S7-GeneName
Caption: genes that were differentially expressed between the conditions, across pseudotime (Benjamini-Hochberg FDR < 0.05) (**Table S7**)  Table S7. Disease-specific differentially expressed genes across pseudotime, related to Figure 2Differentially expressed genes from POAG cell lines in the RGC lineage were identified via tradeSeq’s “conditionTest” function. Genes were significant if FDR (Benjamini-Hochberg) < 0.05
Genes (1398): AAMDC ABAT ABHD14A ACHE ACKR3 ACLY ACO2 ACOT13 ACOT7 ACOT8 ACP1 ACSL3 ACTB ACTG1 ACTG2 ACTR1A ACTR1B ADA2 ADAM10 ADAMTS2 ADCYAP1 ADD1 ADD2 ADGRA1 ADGRG1 ADISSP ADNP AFP AGBL5 AGPAT2 AGPAT4 AIDA AKIRIN2 ALAD ALCAM ALDH9A1 ALDOA ALDOC ALKBH2 ALKBH5 ALKBH7 AMH AMT ANGPTL2 ANKH ANKRD12 ANKRD37 ANP32B ANTXR2 ANXA11 ANXA2 ANXA6 AP1S1 AP1S2 API5 APLP1 APOA1 APOA2 APOC1 APOC3 APOE APP ARF1 ARF5 ARF6 ARFGAP3 ARG2 ARHGDIA ARID3B ARID4A ARL4A ARL6IP1 ARLN ARMCX6 ARPC4 ARRDC3 ARRDC4 ASCC1 ASMTL ASNS ASXL1 ATF2 ATF3 ATF4 ATG4A ATOH7 ATOSB ATP1A3 ATP1B3 ATP5F1B ATP5F1C ATP5F1D ATP5MC1 ATP5MC2 ATP5ME ATP5MG ATP5MJ ATP5MK ATP5PF ATP6V0E2 ATP6V1B1 ATP6V1G1 ATP6V1G2 ATP6V1H AZIN1 B3GALNT1 BAALC BAMBI BASP1 BBC3 BBLN BBS7 BBX BCAT1 BCL2L13 BEX1 BEX4 BICD1 BLCAP BLMH BLVRB BMP1 BNIP3L BOD1 BPHL BRK1 BRMS1 BSG BTBD17 BTF3 BTG1 BTG2 BTN2A2 BZW2 C12orf76 C14orf132 C17orf58 C1QL4 C1QTNF4 C1orf122 C1orf198 C22orf42 C4orf46 C5orf34 C9orf72 CA4 CADM1 CADM3 CALB2 CALD1 CALM1 CALM2 CALM3 CAMKMT CAMKV CAND2 CANX CAPN1 CAPRIN1 CAPZA2 CARHSP1 CAVIN1 CBFB CC2D2A CCAR1 CCDC181 CCDC184 CCDC90B CCN2 CCNB1IP1 CCNG1 CCNG2 CCNI CCT5 CCT6A CCZ1B CD151 CD63 CD99 CDC50A CDC5L CDH15 CDH6 CDH7 CDK17 CDK4 CDK5R1 CDK5R2 CDKN1A CDKN2D CDX1 CEBPG CELF2 CENPH CETN2 CFAP36 CFDP1 CHCHD10 CHCHD2 CHCHD3 CHCHD6 CHD1L CHD3 CHGB CHN1 CHRNA3 CHRNA5 CHST8 CHTOP CHURC1 CISD2 CKB CKS1B CLDN5 CLDN6 CLIC1 CLN6 CLRN1 CLSPN CLTA CLU CMIP CMPK1 CMTM7 CNIH1 CNMD CNN2 CNR1 CNTN2 CNTN4 CNTNAP2 CNTNAP3B COA4 COL6A1 COMMD6 COPG2 COPS5 COPZ1 COQ4 COTL1 COX4I1 COX6A1 COX6B1 COX6C COX7A2 COXFA4 CPE CPPED1 CPVL CRABP1 CRABP2 CREG1 CRMP1 CSDC2 CSDE1 CSNK2A1 CST3 CSTB CSTF3 CTDSP2 CTNNA1 CTNNB1 CTPS1 CTSC CTSF CXADR CXCR4 CXXC5 CYB5A CYB5D2 CYCS CYFIP2 CYP26A1 CYP2R1 CYSTM1 CZIB DAPL1 DAZAP1 DCAKD DCTN1 DCUN1D5 DCXR DDAH2 DDB1 DDHD2 DDR1 DDT DDX3Y DENND5B DERA DESI2 DGCR2 DHPS DHRS12 DHRS3 DHX9 DLC1 DLL1 DLL3 DLX1 DLX2 DLX5 DNAJA1 DNAJA2 DNAJB2 DNAJB6 DNAJC1 DNAJC15 DND1 DNER DNM1 DNM1L DNPH1 DOCK6 DOK5 DPP6 DPPA4 DPYSL3 DPYSL4 DPYSL5 DRAM2 DRAXIN DRG1 DST DTD1 DUSP10 DUSP15 DYNLL2 DYNLRB1 DYNLT3 EBF1 EBF3 ECEL1 EDEM2 EDNRB EEF1A1 EEF1B2 EEF1D EEF2 EFEMP1 EFNA5 EGLN1 EHMT2 EIF1 EIF1AY EIF1B EIF2S2 EIF2S3 EIF3D EIF3F EIF3H EIF3I EIF3K EIF3L EIF4A1 EIF4A2 EIF4B EIF4E EIF4E2 EIF4G2 EIF4H EIF5A ELAVL2 ELAVL4 ELMOD2 ELOB ELOC ELOF1 ELOVL5 ELP3 EMP3 EMX2 ENAH ENC1 ENO1 ENO2 ENO3 ENTREP3 EPB41L3 EPDR1 EPHB1 EPM2AIP1 EPS15 EPYC ERBIN ETFA ETFB ETV5 EXOC5 F11R FAAP20 FABP3 FABP7 FADS1 FAM131A FAM162A FAM171B FAM184B FAM217B FAM219A FAM53C FANCF FARP1 FBL FBLN1 FBXL3 FCHSD2 FDFT1 FDPS FEZ1 FGF13 FGFBP3 FGFR1 FGFR2 FHIT FHL1 FIGN FIS1 FKBP4 FLOT1 FN1 FOXO3 FRRS1L FSCN1 FSTL4 FTH1 FTL FUNDC2 FXR1 FXYD6 FXYD7 FYTTD1 G3BP2 G6PC3 G6PD GABARAPL2 GABRA2 GAD2 GADD45A GAL GALP GAP43 GAPDH GART GATD3 GDAP1 GDAP1L1 GDAP2 GID4 GID8 GKAP1 GLRX3 GLRX5 GLUD1 GMEB2 GMFB GNAI1 GNAO1 GNAS GNB2 GNG11 GNG12 GNG2 GNG3 GNG5 GNS GOLGA3 GOLGA4 GOLM1 GOT1 GPC2 GPC3 GPC6 GPI GPM6A GPM6B GPR160 GPR37 GPX1 GPX8 GSN GSTA4 GSTO1 GSTP1 GSTZ1 GTF2F1 GYG1 GYPC H2AZ2 H2BC21 H3-3A H3-3B HACD1 HAGH HAGHL HAX1 HCFC1R1 HDAC10 HDAC9 HDLBP HES4 HEXA HEY1 HIGD1A HILPDA HK1 HLA-B HMCES HMGA1 HMGB2 HMGCR HMGCS1 HMGN2 HNRNPA1 HNRNPA2B1 HNRNPC HNRNPH2 HNRNPH3 HNRNPM HOXA1 HOXA2 HOXA3 HOXB1 HOXB2 HOXB4 HOXB5 HOXB6 HPCA HS3ST2 HS3ST5 HSD17B10 HSD17B11 HSF1 HSP90AA1 HSP90B1 HSPA13 HSPA1A HSPA8 HSPB1 HSPE1 HYCC2 IAPP ID1 ID2 ID3 IDI1 IER2 IFI27L1 IFI27L2 IFITM2 IFITM3 IFT52 IGBP1 IGDCC3 IGF2BP3 IGFBP4 IGFBP5 IGFBP7 IGSF21 IL13RA1 IMMT IMP3 INA INAFM1 INAVA INSR INTS3 INTS7 IP6K2 IPO5 IQCB1 IRX2 IRX3 ISCA1 ISCU ISL1 ISYNA1 ITFG1 ITGA7 ITGB1 ITGB1BP1 ITM2A ITM2C JAM3 JPT1 KCNIP1 KCNIP4 KCNQ2 KDELR1 KDM1A KDM3A KHDRBS1 KIDINS220 KIF19 KIF5A KLF10 KLHDC3 KLHDC8A KLHL35 KPNA3 KRT18 KRT8 KYAT3 L1CAM LACTB LAMB1 LAMP1 LAMP5 LANCL1 LDLRAD3 LDLRAD4 LGALS1 LGALS3BP LHX1 LHX9 LIN28A LIN7A LLGL1 LOXL1 LOXL3 LPCAT1 LRBA LRRC27 LSM10 LSM2 LSM4 LSM6 LSM7 LY6H LYPD1 LYRM4 LZTR1 M6PR MAB21L1 MAB21L2 MAD2L2 MAGEH1 MAGOHB MAN1B1 MAP1A MAP1B MAP1LC3A MAP1LC3B MAP2K5 MAP3K13 MAP3K20 MAP4 MAPK6 MAPRE3 MAPT MARCKS MARCKSL1 MASP1 MAST1 MCM7 MCUR1 MDK MDM2 MEAF6 MEIS1 MEIS2 MELK MEST METRN MEX3B MFF MFGE8 MFN2 MGMT MGST1 MGST3 MICALL2 MID1IP1 MIF MIMS2 MIS18A MITD1 MLLT11 MMP24OS MORF4L1 MPLKIP MPPED2 MRFAP1 MRPL11 MRPL42 MRPL44 MRPL52 MRPS12 MRPS18B MRPS2 MRPS27 MSH2 MSI1 MSMO1 MSRB1 MT-ATP6 MT-CO1 MT-CO2 MT-CO3 MT-CYB MT-ND1 MT-ND2 MT-ND3 MT-ND4 MT-ND4L MT-ND5 MTHFD1L MTUS1 MVD MYCBP MYL12A MYL6 MYL6B MZT2A MZT2B NAA10 NAA38 NAA50 NACA NAP1L1 NAP1L5 NAPB NCAM1 NCAPH2 NCOA4 NDFIP1 NDN NDUFA13 NDUFA5 NDUFAF5 NDUFB2 NDUFB5 NDUFC2 NDUFS5 NDUFV2 NEDD1 NEFM NEK2 NEK7 NEK8 NELL2 NEO1 NETO2 NEUROD1 NEUROD4 NEUROG1 NFIB NFYC NGFR NHLH1 NHLH2 NICOL1 NINJ1 NIP7 NIPSNAP1 NKAIN3 NKAIN4 NLRP1 NLRP2 NME1 NME4 NMU NNAT NONO NOP53 NOVA1 NPC2 NPDC1 NPM1 NPRL2 NQO2 NRIP1 NRN1 NRP1 NRP2 NRXN1 NSA2 NSF NSG2 NSMCE4A NTAQ1 NTRK1 NTRK2 NTRK3 NTS NUCB1 NUCLEOLIN NUDT1 NUDT16 NUDT21 NUDT4 NUDT5 NUDT7 NUP58 NUP93 NXPH4 ODC1 ODF2 OLA1 OLFM1 OLIG3 ONECUT2 OPTN ORMDL3 OSTF1 OTP P2RX3 P4HA1 P4HA2 P4HB PABIR2 PABPC1 PABPC4 PAICS PAPPA PAPSS1 PARK7 PARP1 PAXX PBX3 PCBD1 PCBP2 PCBP3 PCBP4 PCCA PCDH20 PCDH9 PCDHB10 PCK2 PCMTD1 PCP4 PCSK1N PCSK2 PCSK7 PDE4DIP PDIA4 PDK1 PDLIM4 PDLIM7 PDPN PDZRN4 PEG10 PEX3 PFDN4 PFKFB3 PFKM PFKP PFN1 PGD PGF PGK1 PGM2L1 PGRMC1 PHACTR3 PHF6 PHGDH PHLDA1 PHYH PHYHIPL PICALM PIDD1 PIEZO2 PIK3IP1 PIP4K2C PJA1 PKNOX1 PLCD1 PLD3 PLP1 PLPPR1 PLPPR3 PLS3 PMAIP1 PMEL PMVK PNCK PNMA1 PNMA8A PNRC1 PODXL2 POLA2 POLD4 POLDIP3 POLR1D POLR2K POLR3E POLR3H POMP POR POTEF POU4F1 POU4F2 POU5F1 PPDPF PPIA PPM1G PPP1R17 PPP1R1A PPP1R27 PPP1R7 PPP2R2A PPP2R2B PPP3CA PPP6C PRCP PRDX1 PRDX2 PRDX5 PRDX6 PREP PREPL PRIMPOL PRKCSH PRKCZ PRKG1 PRPF19 PRPH PRPSAP2 PRRC2C PRRT2 PRSS23 PSAP PSAT1 PSMA4 PSMA5 PSMF1 PSMG1 PSMG3 PSTPIP1 PTBP1 PTGES3 PTGR1 PTK2 PTMA PTMS PTN PTP4A1 PTP4A3 PTPRA PTPRE PTPRK PTPRN2 PTPRS QPRT R3HDM4 RAB11A RAB13 RAB31 RAB33B RAB35 RAB3A RAB6B RAB7A RABL6 RAC3 RACK1 RAD23B RAI14 RALA RALYL RANBP1 RAP1B RAP1GDS1 RASD1 RASL11B RASSF3 RBBP5 RBFOX1 RBM22 RBM3 RBMS1 RBP1 RCAN2 RCC1 RCL1 RCN1 RDH5 REEP1 RFX4 RGS10 RGS16 RHCE RHNO1 RHOA RHOB RHOC RND2 RNF10 RNF113A RNF213 RNF24 RNF26 RNF7 RORB RPA4 RPL10 RPL10A RPL11 RPL12 RPL13 RPL13A RPL14 RPL18 RPL18A RPL19 RPL21 RPL22 RPL23 RPL23A RPL24 RPL26 RPL27 RPL27A RPL28 RPL29 RPL3 RPL30 RPL32 RPL34 RPL35 RPL35A RPL36A RPL37 RPL37A RPL39 RPL39L RPL4 RPL41 RPL5 RPL6 RPL7 RPL7A RPL8 RPL9 RPLP0 RPLP1 RPLP2 RPRM RPS10 RPS11 RPS12 RPS14 RPS15 RPS15A RPS16 RPS18 RPS19 RPS2 RPS20 RPS21 RPS23 RPS24 RPS25 RPS26 RPS27 RPS27A RPS3 RPS4X RPS4Y1 RPS5 RPS6 RPS7 RPS8 RPS9 RPSA RRM1 RSL24D1 RSPO3 RSPRY1 RTCA RTCB RTL8C RTN1 RTN3 RTN4RL2 RTRAF RWDD1 RXRG S100A10 S100A11 S100A14 S100PBP S1PR2 SAMD11 SAMD3 SAMM50 SAMTOR SARAF SC5D SCARB2 SCD SCD5 SCG2 SCG3 SCG5 SCML4 SCO1 SCOC SCRG1 SDHC SDSL SEC11A SEC61G SECISBP2 SELENOW SEMA6A SERF2 SERGEF SERINC1 SERPINH1 SERPINI1 SET SETD9 SEZ6L SEZ6L2 SFPQ SFR1 SFRP2 SGCB SGPP1 SH3BGRL3 SHC1 SHD SHISA5 SHMT2 SHTN1 SIVA1 SIX1 SIX4 SKAP2 SKIL SKP1 SLC16A14 SLC16A3 SLC17A6 SLC1A5 SLC20A1 SLC22A17 SLC25A1 SLC25A24 SLC25A27 SLC25A3 SLC25A6 SLC2A1 SLC2A4RG SLC32A1 SLC35F1 SLC44A2 SLC45A3 SLC7A5 SLIRP SMAD9 SMDT1 SMIM20 SMIM29 SMS SNAP25 SNAP91 SNAPC2 SNCA SNCB SNCG SNRNP70 SNRPA SNRPB SNRPD1 SNRPE SNRPG SNX16 SOCS3 SOD2 SOX4 SPAG7 SPARC SPCS2 SPEF1 SPOCK2 SPP1 SREBF1 SREBF2 SRP14 SRP72 SRP9 SRPRA SRR SRSF2 SRSF3 SRSF6 SSBP4 SST SSTR2 ST13 STK32B STMN1 STMN2 STMN3 STMN4 STX18 STX7 STXBP1 SUCLG1 SULF1 SUMO2 SUPT4H1 SURF4 SV2A SVBP SVIL SVIP SWI5 SYCE1L SYT10 SYT4 TAC3 TAGLN TAGLN2 TAGLN3 TBC1D14 TBR1 TCEAL2 TCEAL5 TCERG1L TDRD3 TECR TERF2IP TFAP2B TFDP2 TFG TGIF1 THBS3 THNSL2 THOC5 THRA THSD7B TIMELESS TIMM9 TKT TLCD3B TLE1 TLE4 TLX2 TM2D3 TM7SF2 TMBIM6 TMED10 TMED2 TMEFF2 TMEM115 TMEM123 TMEM14C TMEM163 TMEM169 TMEM170A TMEM176A TMEM176B TMEM248 TMEM255A TMEM258 TMEM35A TMEM54 TMEM59L TMEM68 TMEM8B TMEM9 TMEM97 TMPRSS15 TMSB4X TNFRSF19 TNNC2 TNNI1 TNNT1 TOMM20 TPBG TPI1 TPM2 TPM4 TPPP3 TPT1 TRAF7 TRAPPC2 TRAPPC2L TRAPPC6A TRH TRIB2 TRIM2 TRIM36 TRMT13 TRMT9B TRPC1 TRPM3 TSC22D1 TSC22D4 TSPAN13 TSPAN14 TSPAN2 TSPAN7 TSTD1 TTC32 TTC8 TTC9B TTF1 TTR TTYH1 TUBA1A TUBA1B TUBA1C TUBB TUBB2A TUBB2B TUBB4B TUFM TUSC3 TXNIP TXNL1 TXNL4A TYW3 UAP1 UBA2 UBA52 UBAC2 UBB UBC UBE2C UBE2V2 UCHL1 UCK2 UFSP2 UNC119 UQCR10 UQCRC2 UQCRFS1 UQCRQ URAD USB1 USF1 USP22 VAMP2 VAMP3 VAPB VAT1L VBP1 VDAC2 VIM VPS51 VPS9D1 VSTM2A VSTM2B VSX1 WASF3 WBP2 WDFY1 WDR1 WDR33 WDR41 WDR47 WDR55 WDR72 WFIKKN1 WIPI1 WLS WNT7B WSB1 WSB2 YBX1 YBX3 YEATS4 YIPF3 YPEL3 YWHAE YWHAG YWHAH YWHAQ YWHAZ ZDHHC24 ZFAND3 ZFAND6 ZFP28 ZMAT2 ZNF182 ZNF385C ZNF428 ZNF503 ZNF506 ZNF516 ZNF559 ZNF593 ZNF610 ZNF625 ZNF652 ZNF664 ZNF672 ZNF677 ZNF680 ZNF703 ZNF711 ZNF91 ZNHIT3 ZSCAN18

Column: mmc5.xlsx-Table_S7-EnsemblGeneID
Genes (1392): AAMDC ABAT ABHD14A ACHE ACKR3 ACLY ACO2 ACOT13 ACOT7 ACOT8 ACP1 ACSL3 ACTB ACTG1 ACTG2 ACTR1A ACTR1B ADA2 ADAM10 ADAMTS2 ADCYAP1 ADD1 ADD2 ADGRA1 ADGRG1 ADISSP ADNP AFP AGBL5 AGPAT2 AGPAT4 AIDA AKIRIN2 ALAD ALCAM ALDH9A1 ALDOA ALDOC ALKBH2 ALKBH5 ALKBH7 AMH AMT ANGPTL2 ANKH ANKRD12 ANKRD37 ANP32B ANTXR2 ANXA11 ANXA2 ANXA6 AP1S1 AP1S2 API5 APLP1 APOA1 APOA2 APOC1 APOC3 APOE APP ARF1 ARF5 ARF6 ARFGAP3 ARG2 ARHGDIA ARID3B ARID4A ARL4A ARL6IP1 ARLN ARMCX6 ARPC4 ARRDC3 ARRDC4 ASCC1 ASMTL ASNS ASXL1 ATF2 ATF3 ATF4 ATG4A ATOH7 ATOSB ATP1A3 ATP1B3 ATP5F1B ATP5F1C ATP5F1D ATP5MC1 ATP5MC2 ATP5ME ATP5MG ATP5MJ ATP5MK ATP5PF ATP6V0E2 ATP6V1B1 ATP6V1G1 ATP6V1G2 ATP6V1H AZIN1 B3GALNT1 BAALC BAMBI BASP1 BBC3 BBLN BBS7 BBX BCAT1 BCL2L13 BEX1 BEX4 BICD1 BLCAP BLMH BLVRB BMP1 BNIP3L BOD1 BPHL BRK1 BRMS1 BSG BTBD17 BTF3 BTG1 BTG2 BTN2A2 BZW2 C12orf76 C14orf132 C17orf58 C1QL4 C1QTNF4 C1orf122 C1orf198 C22orf42 C4orf46 C5orf34 C9orf72 CA4 CADM1 CADM3 CALB2 CALD1 CALM1 CALM2 CALM3 CAMKMT CAMKV CAND2 CANX CAPN1 CAPRIN1 CAPZA2 CARHSP1 CAVIN1 CBFB CC2D2A CCAR1 CCDC181 CCDC184 CCDC90B CCN2 CCNB1IP1 CCNG1 CCNG2 CCNI CCT5 CCT6A CCZ1B CD151 CD63 CD99 CDC50A CDC5L CDH15 CDH6 CDH7 CDK17 CDK4 CDK5R1 CDK5R2 CDKN1A CDKN2D CDX1 CEBPG CELF2 CENPH CETN2 CFAP36 CFDP1 CHCHD10 CHCHD2 CHCHD3 CHCHD6 CHD1L CHD3 CHGB CHN1 CHRNA3 CHRNA5 CHST8 CHTOP CHURC1 CISD2 CKB CKS1B CLDN5 CLDN6 CLIC1 CLN6 CLRN1 CLSPN CLTA CLU CMIP CMPK1 CMTM7 CNIH1 CNMD CNN2 CNR1 CNTN2 CNTN4 CNTNAP2 CNTNAP3B COA4 COL6A1 COMMD6 COPG2 COPS5 COPZ1 COQ4 COTL1 COX4I1 COX6A1 COX6B1 COX6C COX7A2 COXFA4 CPE CPPED1 CPVL CRABP1 CRABP2 CREG1 CRMP1 CRYBG1 CSDC2 CSDE1 CSNK2A1 CST3 CSTB CSTF3 CTDSP2 CTNNA1 CTNNB1 CTPS1 CTSC CTSF CXADR CXCR4 CXXC5 CYB5A CYB5D2 CYCS CYFIP2 CYP26A1 CYP2R1 CYSTM1 CZIB DAPL1 DAZAP1 DCAKD DCTN1 DCUN1D5 DCXR DDAH2 DDB1 DDHD2 DDR1 DDT DDX3Y DENND5B DERA DESI2 DGCR2 DHPS DHRS12 DHRS3 DHX9 DLC1 DLL1 DLL3 DLX1 DLX2 DLX5 DNAJA1 DNAJA2 DNAJB2 DNAJB6 DNAJC1 DNAJC15 DND1 DNER DNM1 DNM1L DNPH1 DOCK6 DOK5 DPP6 DPPA4 DPYSL3 DPYSL4 DPYSL5 DRAM2 DRAXIN DRG1 DST DTD1 DUSP10 DUSP15 DYNLL2 DYNLRB1 DYNLT3 EBF1 EBF3 ECEL1 EDEM2 EDNRB EEF1A1 EEF1B2 EEF1D EEF2 EFEMP1 EFNA5 EGLN1 EHMT2 EIF1 EIF1AY EIF1B EIF2S2 EIF2S3 EIF3D EIF3F EIF3H EIF3I EIF3K EIF3L EIF4A1 EIF4A2 EIF4B EIF4E EIF4E2 EIF4G2 EIF4H EIF5A ELAVL2 ELAVL4 ELMOD2 ELOB ELOC ELOF1 ELOVL5 ELP3 EMP3 EMX2 ENAH ENC1 ENO1 ENO2 ENO3 ENTREP3 EPB41L3 EPDR1 EPHB1 EPM2AIP1 EPS15 EPYC ERBIN ETFA ETFB ETV5 EXOC5 F11R FAAP20 FABP3 FABP7 FADS1 FAM131A FAM162A FAM171B FAM184B FAM217B FAM219A FAM53C FANCF FARP1 FBL FBLN1 FBXL3 FCHSD2 FDFT1 FDPS FEZ1 FGF13 FGFBP3 FGFR1 FGFR2 FHIT FHL1 FIGN FIS1 FKBP4 FLOT1 FN1 FOXO3 FRRS1L FSCN1 FSTL4 FTH1 FTL FUNDC2 FXR1 FXYD6 FXYD7 FYTTD1 G3BP2 G6PC3 G6PD GABARAPL2 GABRA2 GAD2 GADD45A GAL GALP GAP43 GAPDH GARS1 GART GATD3 GDAP1 GDAP1L1 GDAP2 GID4 GID8 GKAP1 GLRX3 GLRX5 GLUD1 GMEB2 GMFB GNAI1 GNAO1 GNAS GNB2 GNG11 GNG12 GNG2 GNG3 GNG5 GNS GOLGA3 GOLGA4 GOLM1 GOT1 GPC2 GPC3 GPC6 GPI GPM6A GPM6B GPR160 GPR37 GPX1 GPX8 GSN GSTA4 GSTO1 GSTP1 GSTZ1 GTF2F1 GYG1 GYPC H2AZ2 H2BC21 H3-3A H3-3B HACD1 HAGH HAGHL HAX1 HCFC1R1 HDAC10 HDAC9 HDLBP HES4 HEXA HEY1 HIGD1A HILPDA HK1 HLA-B HMCES HMGA1 HMGB2 HMGCR HMGCS1 HMGN2 HNRNPA1 HNRNPA2B1 HNRNPC HNRNPH2 HNRNPH3 HNRNPM HOXA1 HOXA2 HOXA3 HOXB1 HOXB2 HOXB4 HOXB5 HOXB6 HPCA HS3ST2 HS3ST5 HSD17B10 HSD17B11 HSF1 HSP90AA1 HSP90B1 HSPA13 HSPA1A HSPA8 HSPB1 HSPE1 HYCC2 IAPP ID1 ID2 ID3 IDI1 IER2 IFI27L1 IFI27L2 IFITM2 IFITM3 IFT52 IGBP1 IGDCC3 IGF2BP3 IGFBP4 IGFBP5 IGFBP7 IGSF21 IL13RA1 IMMT IMP3 INA INAFM1 INAVA INSR INTS3 INTS7 IP6K2 IPO5 IQCB1 IRX2 IRX3 ISCA1 ISCU ISL1 ISYNA1 ITFG1 ITGA7 ITGB1 ITGB1BP1 ITM2A ITM2C JAM3 JPT1 KCNIP1 KCNIP4 KCNQ2 KDELR1 KDM1A KDM3A KHDRBS1 KIDINS220 KIF19 KIF5A KLF10 KLHDC3 KLHDC8A KLHL35 KPNA3 KRT18 KRT8 KYAT3 L1CAM LACTB LAMB1 LAMP1 LAMP5 LANCL1 LDLRAD3 LDLRAD4 LGALS1 LGALS3BP LHX9 LIN28A LIN7A LLGL1 LOXL1 LOXL3 LPCAT1 LRBA LRRC27 LSM10 LSM2 LSM4 LSM6 LSM7 LSM8 LY6H LYPD1 LYRM4 LZTR1 M6PR MAB21L1 MAB21L2 MAD2L2 MAGEH1 MAGOHB MAN1B1 MAP1A MAP1B MAP1LC3A MAP1LC3B MAP2K5 MAP3K13 MAP3K20 MAP4 MAPK6 MAPRE3 MAPT MARCHF7 MARCKSL1 MASP1 MAST1 MCM7 MCUR1 MDK MDM2 MEAF6 MEIS1 MEIS2 MELK MEST METRN MEX3B MFF MFGE8 MFN2 MGMT MGST1 MGST3 MICALL2 MID1IP1 MIF MIMS2 MIS18A MITD1 MLLT11 MMP24OS MORF4L1 MPLKIP MPPED2 MRFAP1 MRPL11 MRPL42 MRPL44 MRPL52 MRPS12 MRPS18B MRPS2 MRPS27 MSH2 MSI1 MSMO1 MSRB1 MTHFD1L MTUS1 MVD MYCBP MYL12A MYL6 MYL6B MZT2A MZT2B NAA10 NAA50 NACA NAP1L1 NAP1L5 NAPB NCAM1 NCAPH2 NDFIP1 NDN NDUFA13 NDUFA5 NDUFAF5 NDUFB2 NDUFB5 NDUFB8 NDUFC2 NDUFS5 NDUFV2 NEDD1 NEFM NEK2 NEK7 NEK8 NELL2 NEO1 NETO2 NEUROD1 NEUROD4 NEUROG1 NFIB NFYC NGFR NHLH1 NHLH2 NICOL1 NINJ1 NIP7 NIPSNAP1 NKAIN3 NKAIN4 NLRP1 NLRP2 NME1 NME4 NMU NNAT NONO NOP53 NOVA1 NPC2 NPDC1 NPM1 NPRL2 NQO2 NRIP1 NRN1 NRP1 NRP2 NRXN1 NSA2 NSF NSG2 NSMCE4A NTAQ1 NTRK1 NTRK2 NTRK3 NTS NUCB1 NUCLEOLIN NUDT1 NUDT16 NUDT21 NUDT4 NUDT5 NUDT7 NUP58 NUP93 NXPH4 ODC1 ODF2 OLA1 OLFM1 OLIG3 ONECUT2 OPTN ORMDL3 OSTF1 OTP P2RX3 P4HA1 P4HA2 P4HB PABIR2 PABPC1 PABPC4 PAICS PAPPA PAPSS1 PARK7 PARP1 PAXX PBX3 PCBD1 PCBP2 PCBP3 PCBP4 PCCA PCDH9 PCDHB10 PCK2 PCMTD1 PCP4 PCSK1N PCSK2 PCSK7 PDE4DIP PDIA4 PDK1 PDLIM4 PDLIM7 PDPN PDZRN4 PEG10 PEX3 PFDN4 PFKFB3 PFKM PFKP PFN1 PGD PGF PGK1 PGM2L1 PGRMC1 PHACTR3 PHF6 PHGDH PHLDA1 PHYH PHYHIPL PICALM PIDD1 PIEZO2 PIK3IP1 PIP4K2C PJA1 PKNOX1 PLCD1 PLD3 PLP1 PLPPR1 PLPPR3 PLS3 PMAIP1 PMEL PMVK PNCK PNMA1 PNMA8A PNRC1 PODXL2 POLA2 POLD4 POLDIP3 POLR1D POLR2K POLR3E POLR3H POMP POR POTEF POU4F1 POU4F2 POU5F1 PPDPF PPIA PPM1G PPP1R17 PPP1R1A PPP1R27 PPP1R7 PPP2R2A PPP2R2B PPP3CA PPP6C PRCP PRDX1 PRDX2 PRDX5 PRDX6 PREP PREPL PRIMPOL PRKCSH PRKCZ PRKG1 PRPF19 PRPH PRPSAP2 PRRC2C PRRT2 PRSS23 PSAP PSAT1 PSMA2 PSMA4 PSMA5 PSMF1 PSMG1 PSMG3 PSTPIP1 PTBP1 PTGES3 PTGR1 PTK2 PTMA PTMS PTN PTP4A1 PTP4A3 PTPRA PTPRE PTPRK PTPRN2 PTPRS QARS1 QPRT R3HDM4 RAB11A RAB13 RAB31 RAB33B RAB35 RAB3A RAB6B RAB7A RABL6 RAC3 RACK1 RAD23B RAI14 RALA RALYL RANBP1 RAP1B RAP1GDS1 RASD1 RASL11B RASSF3 RBBP5 RBFOX1 RBM22 RBM3 RBMS1 RBP1 RCAN2 RCC1 RCL1 RCN1 RDH5 REEP1 RFX4 RGS10 RGS16 RHCE RHNO1 RHOA RHOB RHOC RND2 RNF10 RNF113A RNF213 RNF24 RNF26 RNF7 RORB RPA4 RPL10 RPL10A RPL11 RPL12 RPL13 RPL13A RPL14 RPL18 RPL18A RPL19 RPL21 RPL22 RPL23 RPL23A RPL24 RPL26 RPL27 RPL27A RPL28 RPL29 RPL3 RPL30 RPL32 RPL34 RPL35 RPL35A RPL36A RPL37 RPL37A RPL39 RPL39L RPL4 RPL41 RPL5 RPL6 RPL7 RPL7A RPL8 RPL9 RPLP0 RPLP1 RPLP2 RPRM RPS10 RPS11 RPS12 RPS14 RPS15 RPS15A RPS16 RPS18 RPS19 RPS2 RPS20 RPS21 RPS23 RPS24 RPS25 RPS26 RPS27 RPS27A RPS3 RPS4X RPS4Y1 RPS5 RPS6 RPS7 RPS8 RPS9 RPSA RRM1 RSL24D1 RSPO3 RSPRY1 RTCA RTCB RTL8C RTN1 RTN3 RTN4RL2 RTRAF RWDD1 RXRG S100A10 S100A11 S100A14 S100PBP SAMD11 SAMD3 SAMM50 SAMTOR SARAF SARS1 SC5D SCARB2 SCD SCD5 SCG2 SCG3 SCG5 SCML4 SCO1 SCOC SCRG1 SDHC SDSL SEC11A SEC61G SECISBP2 SELENOW SEMA6A SEPTIN10 SEPTIN6 SEPTIN7 SEPTIN9 SERF2 SERGEF SERINC1 SERPINH1 SERPINI1 SET SETD9 SEZ6L SEZ6L2 SFPQ SFR1 SFRP2 SGCB SGPP1 SH3BGRL3 SHC1 SHD SHISA5 SHMT2 SHTN1 SIVA1 SIX1 SIX4 SKAP2 SKIL SKP1 SLC16A14 SLC16A3 SLC17A6 SLC1A5 SLC20A1 SLC22A17 SLC25A1 SLC25A24 SLC25A27 SLC25A3 SLC25A6 SLC2A1 SLC2A4RG SLC32A1 SLC35F1 SLC44A2 SLC45A3 SLC7A5 SLIRP SMAD9 SMDT1 SMIM20 SMIM29 SMS SNAP25 SNAP91 SNAPC2 SNCA SNCB SNCG SNRNP70 SNRPA SNRPB SNRPD1 SNRPE SNRPG SNX16 SOCS3 SOX4 SPAG7 SPARC SPCS2 SPEF1 SPOCK2 SPP1 SREBF1 SREBF2 SRP14 SRP72 SRP9 SRPRA SRR SRSF2 SRSF3 SRSF6 SSBP4 SST SSTR2 ST13 STK32B STMN1 STMN2 STMN3 STMN4 STX18 STX7 STXBP1 SUCLG1 SULF1 SUMO2 SUPT4H1 SURF4 SV2A SVBP SVIL SVIP SWI5 SYCE1L SYT10 SYT4 TAC3 TAGLN TAGLN2 TAGLN3 TBC1D14 TBR1 TCEAL2 TCEAL5 TCERG1L TDRD3 TECR TERF2IP TFAP2B TFDP2 TFG TGIF1 THBS3 THNSL2 THOC5 THRA THSD7B TIMELESS TIMM9 TKT TLCD3B TLE1 TLE4 TLX2 TM2D3 TM7SF2 TMBIM6 TMED10 TMED2 TMEFF2 TMEM115 TMEM123 TMEM14C TMEM163 TMEM169 TMEM170A TMEM176A TMEM176B TMEM248 TMEM255A TMEM258 TMEM35A TMEM54 TMEM59L TMEM68 TMEM8B TMEM9 TMEM97 TMPRSS15 TMSB4X TNFRSF19 TNNC2 TNNI1 TNNT1 TOMM20 TPBG TPI1 TPM2 TPM4 TPPP3 TPT1 TRAF7 TRAPPC2 TRAPPC2L TRAPPC6A TRH TRIB2 TRIM2 TRIM36 TRMT13 TRMT9B TRPC1 TRPM3 TSC22D1 TSC22D4 TSPAN13 TSPAN14 TSPAN2 TSPAN7 TSTD1 TTC32 TTC8 TTC9B TTF1 TTR TTYH1 TUBA1A TUBA1B TUBA1C TUBB TUBB2A TUBB2B TUBB3 TUBB4B TUFM TUSC3 TXNL1 TXNL4A TYW3 UAP1 UBA2 UBA52 UBAC2 UBB UBC UBE2C UBE2V2 UCHL1 UCK2 UFSP2 UNC119 UQCR10 UQCR11 UQCRC2 UQCRFS1 UQCRQ URAD USB1 USF1 USP22 VAMP2 VAMP3 VAPB VAT1L VBP1 VDAC2 VIM VPS51 VPS9D1 VSTM2A VSTM2B VSX1 WASF3 WBP2 WDFY1 WDR1 WDR33 WDR41 WDR47 WDR55 WDR72 WFIKKN1 WIPI1 WLS WNT7B WSB1 WSB2 YBX1 YBX3 YEATS4 YIPF3 YPEL3 YWHAE YWHAG YWHAH YWHAQ YWHAZ ZDHHC24 ZFAND3 ZFAND6 ZFP28 ZMAT2 ZNF182 ZNF385C ZNF428 ZNF503 ZNF506 ZNF516 ZNF559 ZNF593 ZNF610 ZNF625 ZNF652 ZNF664 ZNF672 ZNF677 ZNF680 ZNF703 ZNF711 ZNF91 ZSCAN18

Column: mmc8.xlsx-Table_S10-gene_id
Caption: suggest that the allelic effect of the SNP differs due to disease (Figure 4A; **Table S10**)  Table S10. Disease-specific differentially expressed genes in retinal ganglion cells, related to Figure 5Differential gene expression was conducted via Wilcoxon rank-sum test on RGC clusters, testing POAG cells versus control cells
Genes (139): ABAT AKAP1 ASB8 ATPAF2 AZIN1 BASP1 BLCAP BRD8 BTBD1 BTBD17 CADM1 CBFB CCDC32 CD99 CERT1 CHCHD2 CHURC1 CKS1B COQ4 CPE CPLX2 CRABP1 DCAF12 DCLK1 DDAH2 DEF8 DLL3 DNAJA1 EEF1A1 EEF2 EIF5A EMC8 ENC1 EPS15 EXOSC9 FABP7 FAM171A1 FBLN1 FGF13 GLB1 GOLGB1 GSTP1 GTF3C3 HBP1 HDAC5 HGS HIGD1A HMGN2 HNRNPM HOOK3 HPS4 HSF2 HSPE1 ISOC1 LDHA LPAR2 MAP1S MAPK7 MBD1 MBTPS1 MCUR1 MED17 MPRIP MT-CO2 MT-ND3 MTA1 MTHFD2L MYCBP2 NAPG NDN NEUROD1 NIT1 NRIP1 NSG2 NSUN5 NXF1 PCBP4 PHACTR3 PPDPF PPFIBP1 PPIH PPP1R17 PPP4R3A PRPF31 PRPH PRR14 PSMD14 PSMG1 PTN PYM1 R3HDM4 RAB3IP RELN RLIM RNF44 RPL12 RPL18A RPL21 RPL34 RPL35 RPL7 RPLP1 RPRM RPS14 RPS15 RPS18 RPS19 RPS2 RPS4Y1 RPS5 RPS8 RRM1 RTN1 S100A10 SFPQ SLC25A6 SLC35A4 SPP1 SRM SRR STRIP1 SUMO2 SZRD1 TBC1D7 TCF3 TIPRL TMSB4X TTR TUBA1A TUBB TUBB2A TUBB2B UCKL1 UQCC5 ZC3H8 ZDHHC9 ZNF254 ZNF516 ZNF672
